Source: Rummagene, which extracts columns of genes from supplementary tables. Genes are given as human symbols even where the study used another organism, and not in the table's order.

Genes (8): MFSD8, CLN5, ATP13A2, PPT1, CLN8, CTSD, CLN6, TPP1
Column: JVIM-31-149.nxml--Disease
Caption: A previous report described a different homozygous canine PPT1 mutation (PPT1:c.7**3**)  Ages at disease onset and euthanasia for dogs with genetically defined neuronal ceroid lipofuscinosis (NCL)PPT1CLN2CLN5CLN6MFSD8CLN8CTSDATP13A2

Paper: PMC5259623
